Source: Rummagene, which extracts columns of genes from supplementary tables. Genes are given as human symbols even where the study used another organism, and not in the table's order.

Genes (5): JDP2, PTEN, CELF6, CDK6, RNASE4
Column: oncotarget-08-31758.nxml--Gene
Caption: The basic information on the **1**  Basic information on the SNPs examined in this studyCDK6PTENNEAT1LOC105372481CELF6RNASE4JDP2LOC153684

Paper: PMC5458245
